Source: Rummagene, which extracts columns of genes from supplementary tables. Genes are given as human symbols even where the study used another organism, and not in the table's order.

Genes (853): VAMP8, ZC2HC1A, TENT5C, PSMB8, CD247, RDX, DUSP16, WHRN, SYNGR2, MYBL1, SOX4, MIB1, SERPINH1, CD2, PDE7A, SLC2A3, ITGB2, TRABD2A, LCK, NEU1, SPTBN1, ID2, NAMPT, TET2, NEDD9, COTL1, STARD7, DNAJC15, NCOA1, TNFRSF14, RTKN2, TTC39C, CSK, CLIC1, USP51, GBP4, COX5B, PASK, GTF3C6, MAP3K5, PRR5, RHOF, FMNL1, ITM2B, INPP5F, TMEM179B, RAP1A, MALT1, NUBP2, RASGRP1, COX5A, BICDL1, STK17B, LAPTM4A, MAT2B, KPNA2, ISOC1, ULBP2, ATP5IF1, ATP6V0A1, FKBP2, CGAS, PTPRA, NR3C1, CCR7, SLC12A6, NDUFS6, LSP1, RAB33A, IRF4, MSI2, ARL6IP5, PMAIP1, PMVK, H2BC15, IFI16, CCL5, COPZ1, UBE2L6, NETO2, ERI1, MBNL2, ANP32E, IFI27L2, SEC11C, HLA-DRA, HLA-DPA1, CLEC2B, SLC35F2, AFTPH, NDUFA3, ARHGAP45, CCR6, ZNF292, SERP1, HS3ST3B1, ETS1, S100A6, GPR65, IL2, ACTR1A, PIM3, NABP1, CXCL13, SMS, FYB1, COPE, UCP2, F5, HLA-DQB1, CSF1, SELENOK, ATP5MF, CCND2, CCL4L2, PSMD7, HPGD, KDM2B, TAB2, IL1R2, APLP2, TNIP2, HTATIP2, TNFAIP8, ANTKMT, YWHAH, HERPUD1, MT1G, ADAM10, MAML2, DOK2, HLA-F, ISCU, IFNGR1, ANKRD28, WDFY2, PLEKHB2, SESN3, CHORDC1, CREM, HLA-DRB1, LACTB, PAK2, CLIP1, THADA, SUB1, CTSH, CACYBP, TBL1XR1, ROMO1, ATP13A3, SESN1, TNFRSF1B, JMY, BACH1, SLC20A1, PET100, UBE2Z, BCL2L1, RAB10, WDR74, HDIP1, CFLAR, SEC14L1, GLRX, RANBP1, ITM2C, UBE2S, TXNDC11, STIP1, PXK, BARD1, IKZF4, ANKRD37, PARD6G, TANK, AQP3, CDK6, CXCR4, ZBTB32, SH3GLB1, CADM1, CRADD, UXS1, TMEM59, SFT2D1, ATP6V1E1, NFE2L2, ATP5F1E, CCDC167, COX17, CMSS1, ZBTB38, CORO1B, MAP2K3, MARCHF3, ADAM12, SYTL2, PLAAT4, NDUFV2, ARL3, DDOST, EMP3, ATP1B1, GCNT1, CCR8, FAM177A1, ARL4C, TNFSF13B, POLR2I, TRIM8, HSPD1, DUSP4, SLC25A19, IL1R1, ACTN4, EGLN1, COPS9, EAPP, EVL, ZNF282, NUDC, CTSW, UBE2B, ZBTB43, ARHGAP25, TNF, NAB1, IPCEF1, BRK1, ANAPC16, PRDX4, NCOR2, GK, SELENOH, DBI, LY6E, CD44, MCM5, CASK, MRFAP1, TNFRSF4, OAZ1, UQCR11, EIF1AX, VPS54, CCT2, TAF7, SGMS1, SNX9, IL18R1, IKZF2, ARPC1B, TOB1, TMEM120B, KLRB1, JAML, ZC3H12D, CAST, PPP2R5C, ZFAND2A, ABHD3, CEP120, CCL4, TSHZ2, AKAP5, HPRT1, TMEM154, CLTA, CISD2, CD4, ETV7, CD27, MBIP, ABLIM1, FKBP1A, SAR1B, RFTN1, CUTA, CITED2, APBB1IP, ARPC4, OAS1, STAMBPL1, PKIA, SAMD9L, TYMP, MORC3, ALDH9A1, DYNLL1, FKBP4, CD83, SRP14, VMP1, FCMR, CMTM7, GLCCI1, SCML1, SLC35E3, DCP2, IL2RG, NBEAL2, ARGLU1, APOBEC3C, GPR183, SNX5, HMGN2, IL21R, PELI1, FYN, ENTPD1, RGS1, IL10RA, NCK2, NIBAN1, FIBP, HLA-DPB1, RGS2, TNFRSF18, CUL9, RBBP8, PGAP1, CTNNAL1, SAMHD1, IQGAP1, ARHGEF12, TIAM1, PPP1R14B, GMFG, ICOS, DEDD2, NCF4, EPHX2, NDUFB1, CCM2, ZEB1, HELLS, PSMB1, NDUFA11, LAYN, ISG15, SH2D1A, STAT1, UBE2H, TNFRSF9, ELOB, CASP4, OTUD5, SH3BGRL, GPR171, JAK1, USP15, RUNX1, SDF4, ITGA5, TUBA1C, ATP1B3, YPEL2, HSPA6, WDR83OS, PTPRJ, MAGEH1, FIS1, TXNRD1, DCXR, PRDX2, ATP6V0E1, CPEB4, BCL2, PERP, METTL8, TSTD1, PHYH, RBM38, MAP3K8, NSD3, TMEM140, AUTS2, CTSZ, SETD7, PHACTR2, PAIP2, PBXIP1, BIRC3, NUDT1, LYST, GRSF1, CNIH1, NDUFA1, YIPF6, HNRNPAB, ACP5, ICA1, S1PR1, TGFB1, CD40LG, PHLDB3, DPP4, RHOC, RBMS1, SP110, ACOT9, CYSLTR1, CDKN1B, CSNK1G2, REL, ODF2L, HBP1, TAP1, SETDB2, KIF5C, PRF1, UGP2, CD55, NDUFB7, MAP1LC3A, ABCB1, HMOX1, PTGER2, RRS1, CDKN1A, AHSA1, COX20, MDH1, VOPP1, FAM53B, STAM, LDLR, CYTH1, EEF1B2, TCF7, RBPJ, USP36, SIT1, TSC22D3, PFN1, TRAF1, PARP1, FAM241A, ARPP19, TOX2, RFK, SMC4, IL6ST, DSE, SKAP1, CTSC, GBP2, IL32, CHST11, EML2, HNRNPA3, GADD45B, CTLA4, NMRK1, AHR, FKBP5, STK38L, TMSB10, FOXO1, CYSTM1, B2M, HIKESHI, GPR155, RAB11FIP1, SERINC5, DYNC1I2, WSB1, EPSTI1, CCDC107, KIF20B, ARHGDIB, MT1E, CCR4, FTL, PDCD1, CTSA, ZNF281, ERN1, YWHAQ, UQCR10, FTH1, EZR, SLC16A1, TSPAN5, THBS1, PHIP, GNA15, H1-10, TBC1D4, YPEL5, AKIRIN2, SCAND1, CREB3L2, RBX1, ENO1, ANK3, KAT2B, TULP4, DDHD1, ZNF331, VDR, SKA2, CD79B, LTB, PHTF2, PSMB9, CXCR6, PABPC1, PHPT1, SF1, CXCR3, UHRF2, CCDC141, TRAF3, BLOC1S6, FRMD4B, REXO2, NICOL1, UBE2K, CNST, AKIP1, COX8A, GATA3, CD7, SH3KBP1, ADI1, CARD16, DNPH1, ITPKB, NT5C3A, CD3G, LGALS1, EID1, RYBP, UBE2A, TNFSF14, VAV3, PRDM1, CCL20, GPN1, CCDC50, CCDC85B, PLAC8, MAST4, SARAF, PDE4A, S100A4, FBH1, ATP5MC2, LAPTM4B, SLC25A38, MTMR6, IGFLR1, ANXA7, COXFA4, PSMD8, LYSMD2, PYHIN1, UQCRB, NUDT4, LENG8, CCT4, DAPP1, JPT1, PTTG1, PICALM, ANKRD10, HAPLN3, TRAPPC1, UBB, STOM, EIF3J, CHST7, HAVCR2, CST7, FOXN3, SELL, SNX17, HLA-C, ARID5B, LGALS3, GIMAP7, TERF2IP, GZMA, SPATS2L, CDC42EP3, PRDX5, NDUFB8, LUZP1, PEX2, CCNG2, FAS, MICAL2, LIMA1, TMPO, BCL2L11, CD28, NFAT5, DGKA, USP12, ANXA2, ATP5MC1, TCP1, DYNLT3, CREBRF, CALM3, NDUFC2, IL2RA, UTS2, SPOCK2, DYNLRB1, SLAMF1, TRIM69, EMD, TNIK, ITM2A, TTN, SLCO4A1, PTPRE, TNIP1, NKG7, SPTY2D1, GYG1, CHMP5, ZBTB35, FANK1, NR4A2, ZNRF2, LEPROT, PLAUR, BBLN, BTG3, PTPN22, COL9A2, GBP5, PEX3, HERC5, EED, STAT5A, PIM2, IFNG, CYCS, MAPK13, TMEM71, SAMD9, RHBDD2, BLOC1S1, ACAT2, BCL2A1, IL7R, PLCL1, TP53INP1, TXNDC17, TIFA, PRKX, ITGAL, NDUFC1, ATP5ME, NFATC1, SNAPC1, COMMD3, PARK7, SIRAL2, IL23A, CD63, GRB2, ITGA1, LY75, USP47, CSNK1G3, IRS2, MDH2, B4GALT5, APOL6, FKBP11, VSIR, ASXL1, UBE2D2, GALM, RNF145, GLRX5, DESI1, MKNK2, SERPINB9, ADAT2, BZW1, HOPX, LIMD2, DDX17, LMO4, C11orf96, SMAP2, AP3M2, CTNNB1, LFNG, CD69, HLA-DMA, POU2F2, MAP3K4, NDUFA13, ZNRF1, HDAC7, FBXO45, MXD1, ANP32A, LAIR2, ATOX1, PSAP, SIRPG, RAC2, LMNB1, MPZL3, DHRS3, NCOA3, GSTO1, PSMB2, CD70, DUSP10, CERK, PPM1G, MAF, ACTB, SEMA4D, DNAJA4, USP3, HIVEP3, LYAR, TRPS1, PSMC5, PSMA4, CTSS, ICAM3, PIK3R1, ZC3H7A, PRNP, AIMP1, RNF125, RNF213, FCRL3, SRSF2, HACD1, GNG2, RORA, C21orf91, BAX, TFRC, ATG2A, S100A10, IL4I1, TUBA4A, RANBP2, HIVEP1, SH2D2A, COX6C, BEX3, CD8A, LAMTOR4, KLHL2, ATP6V0B, CD320, CRYBG1, SOD1, DCTN3, P2RY10, NRIP3, FNDC3B, MGAT4A, CDKN2D, MDFIC, DNAJB6, TMED8, YWHAB, SELPLG, CASP1, TPP1, IFI6, TACC3, JAZF1, IFNAR2, USP48, OTULIN, GPR82, DCP1B, INPP1, LMCD1, PKM, SLC25A3, MORF4L2, CD58, RASGRP2, TIGIT, STING1, ANXA1, RIC3, PREX1, HLA-A, GABPB1, JOSD1, TAGAP, SAMSN1, MYO1G, NECTIN3, TNFRSF12A, FASLG, PPP1R2, CENPM, TAMALIN, CLN5, VAMP5, ISG20, CKS2, GLUL, ACSL4, CTTNBP2NL, TMEM258, PDCL, AREG, SPRY1, NDUFB5, POLR1F, NPTN, TOX, BATF, HNRNPLL, IL2RB, RAB30, PNISR, NDUFS7, TLK1, PPP4R2, VMA21, ITGB1, HLA-DQA1, CCNDBP1, FOXP3, LAMTOR2, LSM10, SUMO2, PRDM2, PSME2, FAM184A, CHMP2A, RHOG, PSMB3, APOLD1, SATB1, OSTF1, GIMAP4, PELO, CD74, NUDT5, TXN
Column: 12876_2025_3829_MOESM3_ESM.xlsx-CD4_T_cell_subclusters-Unnamed_7

Genes (913): HLA-A, LDLR, TFRC, NEU1, CYFIP2, TRAF3IP3, APOBEC3G, DNAJB6, ARHGEF3, C1orf21, CDKN1A, YARS1, POLG, TNFSF9, PTTG1, KDM2B, PPP1CA, KTN1, RBM8A, SLA2, ZEB2, SH2D1A, KLRC1, ARG2, CTDSP1, ABRACL, OPTN, HSPA4, GPR171, MYLIP, FBXW5, PBXIP1, MAP1LC3B, SYNGR1, CD96, TSPO, MXRA7, ANKRD28, BCL10, MBP, COTL1, PPP2R5C, RHEB, MEF2D, CD3G, NARF, TMEM230, MYOM2, LCK, GLO1, CAMLG, BBLN, CD2, NKG7, CCSER2, ANXA1, S100A6, ITGB1, ARL6IP1, GFI1, RBMS1, CXCL13, HBP1, NAF1, CD320, NUDT14, PPP1CB, PRR5, S1PR1, HLA-DRB1, SELENOK, RIC8A, H2AC25, CD3D, ITGB2, ID2, DDX6, ABCA2, TMEM14C, CCDC69, CARD16, SLC30A1, TSC22D2, AZIN1, LTB, HLA-E, IFI44L, EGR3, CMIP, LLGL2, DHRS7, CCDC117, RNF19A, YWHAG, HSPA2, POLR1F, MYL12A, N4BP1, VCL, FGFR1OP2, PRDX5, NR4A2, GTF3C1, DDX21, MORF4L2, CLDND1, AGTRAP, PDE4D, TOR1AIP2, VAV3, LDLRAD4, LSR, CYCS, GMNN, NUDC, LGALS9, KIF21A, TNFRSF10B, AHNAK, INTS6, FLT3LG, ABCB1, EZR, PAF1, PSMB9, SUSD3, DIP2A, PIK3CD, MORF4L1, SEM1, UBE2L6, FGR, FKBP1A, USP28, NBL1, SERTAD1, TSEN54, SPTBN1, CD28, SIT1, DEF6, CDKN2D, CD63, GRAMD1B, IFNG, SP110, ARFGAP3, ITGB7, PFN1, CD52, SATB1, LAT2, CST7, GLUD1, TPI1, PLAC8, HSPA6, MCUB, SYTL3, RIN3, TBX21, MAPK1, STAT4, HLA-DQA2, GMFG, S100A11, MKNK2, HLA-DRA, PTPN22, SERF2, SPN, SPON2, PERP, VPS37B, FKBP11, CAPZB, BTG3, CD3E, HIC1, TBC1D2B, DRAP1, PLK3, PTGER4, FAM177A1, HSPD1, RAB22A, ATG101, FXYD5, GRK2, NCK2, CTSA, RCSD1, BRD7, ITGA1, MDH2, SEC11A, NUFIP2, NASP, CD59, CORO7, IFI6, UGP2, TMSB4X, TESC, AP3S1, TGFBR3, ITM2B, GNL1, SLC20A1, DAPK2, YBX3, FAM53B, CTLA4, SOD2, ZC3HAV1, PER2, STK17B, ABHD17A, FABP5, BIRC2, MTSS1, SARAF, ZBTB35, PRNP, IFITM2, SYTL2, ARHGDIB, CDK6, CRTAM, CD247, CCND3, CD83, TXNIP, SPOCK2, PTMS, CCL3L1, NAMPT, GCH1, FBXO32, HNRNPA2B1, KPNA2, MT1E, CMC2, FLNA, HSH2D, RHOC, HELB, NUSAP1, PATL2, NSMCE1, DDIT3, ETV3, MXD4, CD7, CSK, DOCK10, PDCD4, CYRIA, EIF4A3, RGS16, NXT1, CAMK2N1, P4HB, PARK7, NXF1, FYN, GPBP1, GLCCI1, CPEB4, ANKLE2, DEDD2, PAXX, SYNJ2, LRCH3, EID1, ATP1B1, ANKRD11, TSC22D4, PMEPA1, ZNF683, PABPC1, CCL4L2, HMGN3, TIFA, UBE2A, NDUFB7, POLR2G, LYST, ITGAL, RIT1, UBALD2, BBC3, STK24, CCNH, UBE2H, TNFAIP8, ADRB2, EVL, VSIR, CCL3, SLC15A4, PARD6G, CBX4, GNLY, BORCS6, EFHD2, PELO, KLRB1, CD226, FCER1G, PRKX, TTC38, NKRF, MPRIP, MAT2A, STMP1, SERTAD2, MX1, FCGR3A, MLKL, S1PR5, SASH3, ACP5, HEXIM1, SESN2, RSRP1, RILPL2, NANS, ARHGAP9, PTPN1, NR4A3, HNRNPR, RBBP6, GALNT11, NR3C1, ERN1, DSTN, PXN, CCR7, FGFBP2, AGPAT4, PGK1, SERPINH1, RALGDS, ID1, NABP1, SERTAD3, CDC25B, SCP2, SYNE1, TMEM43, DCTN2, SKP1, HLA-DQB1, HMGB2, IER5L, NFATC2, SLC25A4, GCC2, AKNA, SH3BP1, MIDEAS, CITED2, TCF7, HGSNAT, SH3BGRL3, EMC7, NDUFAB1, ITGAV, UBE2R2, NFKBIB, CD9, GIMAP6, SEMA4D, SRPRA, CFLAR, APMAP, PTPN12, PRSS23, HCST, RBM39, TAF7, SAMSN1, S100A10, AKAP5, EIF4A1, IRF4, ACAT2, HNRNPU, GTF3A, GPR65, IFITM1, CHST12, CSF1, PAK2, H2AX, GGA2, XCL2, DIPK2A, LPCAT1, S100A4, LRRC8C, RETREG1, SLC5A3, ARAP2, BPGM, CCL20, HLA-B, HLA-DPB1, RALGAPA1, BLOC1S1, ATP2A2, ARIH1, FNBP1, ERO1B, TBCB, SPTY2D1, H2AZ1, UBE2F, AMD1, UBB, CCPG1, SPRY1, HERPUD1, TMEM14B, CCDC85B, PLEC, MXD1, LRIF1, TGFB1, DTHD1, LRRFIP1, GSTK1, COX6C, ADD3, PPP6R1, PCID2, YIPF5, CHORDC1, SAP18, PKN1, EPSTI1, GADD45B, KCTD20, PHYH, YME1L1, LGALS3, FCRL6, NEDD8, DNAJA4, TAPBP, TOPORS, SLFN5, C12orf75, MFHAS1, JAML, PYHIN1, FUS, PLEKHF1, DUSP5, AKT1, BLVRB, TMEM120B, COQ10B, IL2RG, TRMT10C, DPM3, RAB11B, LNPEP, PSME1, ZBTB38, HAVCR2, DYNLL1, MCTP2, RASA3, OGFR, BIRC3, CD99, CD300A, STING1, SIK3, ZFAND2A, PTPN6, TRAT1, AHSA1, ABHD3, PTGER2, HOPX, EZH2, GFOD1, GLIPR1, MAP4K4, PRR5L, DYNLL2, DPP9, TPST2, PSAP, CASP1, LGALS1, TMSB10, PTGES3, ECH1, GATA3, DENND3, SRSF3, TYROBP, CCDC88C, MCTS1, SIPA1L1, CD70, TENT5A, CKS2, NCR3, STAG2, ATM, LIMD2, SERPINB9, C1orf52, PRKCH, LSM2, APRT, EEIG1, CLK1, RSRC2, PTPN18, MT1G, MGST3, RCAN3, CTSD, DSE, COQ7, DKK3, FKBP8, FKBP4, ARPC3, RASGRP2, GIMAP7, RGS10, LAPTM5, CD47, HMGCS1, USF2, ACTB, SIRAL2, CXCR4, SYNE2, BRD9, ANKRD37, CD69, LY6E, SH2D2A, KLF3, KIF5C, ING2, ORAI1, MED4, ZSCAN18, TXK, CCL5, EPHA4, TOB1, TUBA4A, PRDX1, CORO1A, SOS2, OSBPL8, ADGRG1, ANAPC16, PPP1R2, EMP3, GLUL, PREX1, ADAM19, CD74, TNFSF14, CFL1, BTN3A1, AKAP13, NUDT4, S1PR4, SLC38A1, UQCR11, UCP2, CYBC1, CCT4, CELF1, PHACTR2, SRGAP3, MYBL1, NEMF, STIP1, REL, SLC25A6, ADGRE5, RGS19, CD53, CREBRF, MOB3A, IL7R, CDKN2C, BRD1, MT1F, PPP1R10, ANXA5, SYTL1, MT1X, RBM15, BIN1, KLF10, MVP, MYO1F, B2M, SLC27A2, SSBP3, F2R, COPE, PIP4K2A, NMB, TSPYL2, CCL4, AP2B1, PRKCA, DDAH2, PRXL2C, MACF1, DCAF5, DGKZ, GZMA, KLRC2, RGS1, FAM3C, MED30, KLRD1, G3BP2, AGO2, JAK3, EIF1AD, EBP, CRIP1, WNK1, TAGAP, CISH, CELF2, ENTPD1, NFKBID, UBE2S, CXCR3, PEX2, FAM107B, APLP2, P2RY8, MAP2K3, CYBA, GPR132, CYSTM1, SERPINB6, EIF4A2, TCP1, ANXA2, CTSS, GTF2B, ACTR3, PTPN4, PPP1R18, FOXN3, PRMT2, NIBAN1, CD44, CCNI, INPP5D, NCBP3, CTSW, ZNF331, LDHA, FTL, BTN3A2, BCL11B, ARPC4, CDKN1C, XCL1, SGK1, MATK, ATP5F1C, TES, CMC1, RNF166, USPL1, ARPC1B, FIS1, BICDL1, USP47, IRS2, RNF167, KIF20B, GZMM, PDCL3, ULBP2, CKLF, CAPNS1, IRF7, KRAS, ICAM3, NRBF2, NCOR2, DUT, CHMP1B, WASF2, SLBP, TSC22D1, GCLM, B4GALT1, OSTF1, CENPK, GNG2, SMS, TUBA1C, KIR2DL4, TNFRSF25, CARHSP1, HSD17B7, AAK1, SAP30, IFI27L2, VIM, SNX9, ABI3, B3GNT2, TAP1, RBPJ, PMAIP1, ABHD5, ING1, ITGAE, NCS1, GZMH, DGKD, VAMP8, THBS1, BIN2, GPR183, KLRG1, DAXX, GPATCH8, AREG, CDR2, COMMD7, GZMB, ATF7IP2, TNFRSF12A, NDRG1, PGRMC2, DNAJB9, CD8A, SLAMF6, CD81, PIK3AP1, TNFSF12, TNFRSF1B, DAD1, IL21R, TBC1D10C, TM9SF3, NFKBIE, CAST, PLP2, STAT5B, CXCR6, ODF2L, USP53, GOLGA7, ZAP70, CACYBP, RORA, FOXP1, HDGF, ITGA5, LYN, FNDC3B, CD8B, CYTIP, FKBP5, SIRPG, CLIC3, CYTH4, SORL1, ARHGAP30, HMGN1, PRF1, BCAS2, TLE5, JAK1, GZMK, RAC2, GNPTAB, IL2RB, FURIN, GBP5, RELT, SEC61G, OXSR1, JMJD6, DOK2, RASGEF1B, SELPLG, SCAF11, SBDS, SAMD3, GRPEL1, TPPP, UBAC2, CARD11, HNRNPUL1, SH3BGRL, PDE3B, PTPRC, IL23A, MAF, TOB2, PFKFB3, ADAM10, COX7A2L, TCIRG1, KLRF1, SLC25A5, MARCKSL1, ADAM8, COMMD8, TYMP, CAP1, ATP5MC2, TLE4, FTH1, AKR1A1, SAMD9, PLEK, CAPG, SLC25A33, PSME2, DPP7, TNFRSF18, SSBP4, MT2A, TFDP2, CEP78, TADA3, ARHGEF1, RAB29, CRYBG1, LSP1, SLC1A5, EOMES, C17orf67, MCRIP1, ANXA6, SKAP1, TXN, TNF, LAMP1, ARHGEF7, RAP2A, CBLB, RAB11FIP1, TRIM26, ISG20L2, C12orf57, FAM133B, PDE4A, LBR, ACTN4, DDIT4, LAG3, STAT5A, CBX6, PTPN7, DUSP16, H2AC6, SRI, SLC2A3, HNRNPAB, RNF125, IVNS1ABP, DNAJC5, PTPRE, FAM53C, SNAPC1, CDC42EP3, HLA-DPA1, DAAM1, ANXA7, ATP1B3, RGS2, PRELID1, PTP4A1, PIM2, CGAS, AOAH, HPGD, HLA-DRB5, IFI44, GABARAPL1, CCT2, PIK3IP1, GK5, SEPTIN7, GALNT2, ALOX5AP, GLS, LYSMD2, SUN2, CX3CR1, PDCD1, RHBDF2, CD5
Column: 12876_2025_3829_MOESM3_ESM.xlsx-CD8_T_cell_subclusters-Unnamed_7

Genes (107): SYTL2, NKTR, MACF1, KIT, DUSP14, HLA-B, LTC4S, VIM, ROCK1, CDC42EP3, P2RX1, SDCBP, RAB37, TMSB4X, TUBA1C, HMGB1, TPSAB1, MLPH, BNIP3L, GATA2, CD84, NOP53, APOE, EEF1B2, PIK3R1, TPSD1, HSPD1, GNAI2, BCL2A1, HLA-E, LPCAT2, RAN, BMP2K, ALOX5, HS6ST1, CPA3, SUB1, SRP14, TXN, GRK2, CACYBP, KMT2A, EIF4A1, MT2A, S100A10, CTSD, PRDX1, TENT5A, EMP3, ATP6V1G1, GAPDH, HEXIM1, LGALS3, UBB, EIF4A2, FTH1, OAZ2, VWA5A, SLC45A3, ACTB, BPTF, NCKAP1L, GADD45B, NR4A2, ACTN4, DNAJB6, RHEX, HLA-A, ANXA1, RGS1, TXNIP, CAPN1, CCL2, SH3BGRL3, BZW1, LYL1, SLC2A3, CYBA, RBM8A, S100A6, CTSZ, CD69, CHST12, RASSF5, HLA-C, RSRP1, ARRB2, TPSB2, CD33, EEF2, LUC7L3, S100A11, EFHD2, MITF, PARP4, HPGD, TAOK3, SLC18A2, CTSG, GATAD1, COL18A1, SERPINB1, MPHOSPH8, LAIR1, HCLS1, INTS6, VAMP2
Column: 12876_2025_3829_MOESM3_ESM.xlsx-DEGs_Mast_cells_2_vs_3-Unnamed_6

Paper: PMC11983802 (part 5 of 5)
